Source: Rummagene, which extracts columns of genes from supplementary tables. Genes are given as human symbols even where the study used another organism, and not in the table's order.

Genes (35): MID1IP1, CA5B, GPR50, CHRDL1, PAGE4, ARHGAP6, ZFP92, IDS, KIAA1210, NEXMIF, PCDH19, SLC25A5, SUV39H1, UPF3B, FGF13, GABRE, TSC22D3, SLITRK2, SLITRK4, TMEM255A, LRCH2, PAK3, POU3F4, PLXNB3, PDK3, PLXNA3, FLNA, TAF7L, NLGN4Y, NRK, MXRA5, ZC4H2, TAB3, BCOR, ZIC3
Column: 13072_2021_Article_407.nxml--Gene_hg19
Caption: age-CpGs in the Y chromosome in four datasets. The number of age-CpGs varied from **2**  Age-CpGs identified in four or more datasets in one sex (*only cg25140188 identified in all five datasets studied). In boldface, age-CpGs identified in both females and males (in two or more datasets for the other sex)NLGN4YPRKYBCORCHRDL1FAM70AFGF13GABREGPR50KIAA2022LRCH2MID1IP1MXRA5NCRNA00087NRKPAK3PCDH19POU3F4SLITRK2SLITRK4TAF7LZC4H2ZIC3ARHGAP6FLNAIDSKIAA1210PAGE4PDK3PLXNA3PLXNB3SLC25A5SUV39H1TSC22D3UPF3BZFP92CA5BMAP3K7IP3

Paper: PMC8254238
